Paper: PMC12606041
Gene lists read by software from the paper's tables and supplementary files (Rummagene). Names were converted to human gene symbols, whatever the organism studied; row order is not kept.

Column: LIO2-10-e70302.nxml-TABLE_1-Genetic_pathologic_variant
Genes (5): SDHC, SDHD, SDHA, FH, SDHB
